Paper: PMC11017469
Source: Rummagene, which extracts columns of genes from supplementary tables. Genes are given as human symbols even where the study used another organism, and not in the table's order.

Column: CNS-30-e14465.nxml-TABLE_1-Relevant_gene_symbol
Genes (10): HCAR1, UNKL, FABP6, GJB6, C4orf17, TNFRSF10D, KCNQ1, DAW1, BARX2, POMC
